Paper: PMC8244262
Source: Rummagene, which extracts columns of genes from supplementary tables. Genes are given as human symbols even where the study used another organism, and not in the table's order.

Column: mmc1.docx-0-Gene
Caption: Supplemental Table 1
Genes (31): AFF2, AMH, AMHR2, BMP15, DACH2, DAZL, DIAPH2, DMC1, ESR1, FIGLA, FMR1, FOXL2, FOXO1, FOXO3, FSHR, GDF9, GPR3, HFM1, INHA, LHCGR, MCM8, MSH5, NOBOX, NR5A1, PGRMC1, POF1B, SOHLH1, SOHLH2, STAG3, TGFBR3, XPNPEP2
